Paper: PMC10617774
Source: Rummagene, which extracts columns of genes from supplementary tables. Genes are given as human symbols even where the study used another organism, and not in the table's order.

Column: jci-133-170706-s107.xlsx-Fig1_B-Unnamed_0; jci-133-170706-s107.xlsx-Supplementary_Fig1_A-Unnamed_0
Caption: Supporting data values
Genes (14): SLC2A1, SLC2A10, SLC2A12, SLC2A13, SLC2A2, SLC2A3, SLC2A4, SLC2A5, SLC2A6, SLC2A7, SLC2A8, SLC2A9, SLC5A1, SLC5A2
